Paper: PMC8079361 (part 4 of 4)
Source: Rummagene, which extracts columns of genes from supplementary tables. Genes are given as human symbols even where the study used another organism, and not in the table's order.

Column: 42003_2021_2024_MOESM9_ESM.xlsx-Supplementary_Data_6-Unnamed_8
Caption: illustrates the overlapping between DEIs and DEGs at gene-level. While only 13.3% (353 of 2**6**)  Supplementary Data 6
Genes (2254): CEPT1, PDK1, FSTL4, TIMM50, BABAM2, PDCD10, DDX46, SRPK1, TFDP2, UNK, EHF, SRSF7, SLC16A5, GRB10, P3H1, ZNF695, KCTD14, TFEB, SRRM2, CD164, RABL2A, NICOL1, GPAT2, SLC26A2, STK25, TASOR, NFS1, PRC1, HOXB8, FAM133B, NUP35, NUDT4, NRP1, DCUN1D5, COPZ2, MTCH2, PXYLP1, GRK2, ANXA11, DENND10, NPAS2, ACSF3, ACTR3C, HOXB3, VCF1, SUGT1, SASH1, RPL7L1, OXNAD1, BTN3A1, ANXA7, DYNLRB1, ATXN2, PIK3C3, GSPT1, PPA1, GPX1, MERTK, LIAS, EXOSC10, MALT1, BCL3, PTPA, RHOT1, HUWE1, KATNA1, PADI4, RPP14, URM1, ATAD3B, ACY1, FAM156B, RPL14, ECHDC2, HUS1, CCSER1, TCOF1, GSN, NSMCE4A, COMMD10, SCAND1, NDUFB3, CDC42BPG, CRELD2, CD86, ACVR1, H2BC5, IL32, SNX4, DPP9, RNF38, RPS6KA1, CLIP1, VPS13B, DNASE1L1, SERPINA1, CDHR5, USH1C, PFDN6, ACTN4, MORC3, MFSD1, CCDC88A, AOAH, SOD3, KYNU, DLG5, GNPNAT1, PRSS3, LIMK2, PPP1R7, CCDC159, RAB34, ADTRP, VGF, CLIC1, EIF4A3, TRIR, ARIH2, CAMSAP2, LGALS3, USP42, MRPL42, BCAP31, MFF, GRK3, PPT1, ATPAF2, RNF126, RFT1, PAPOLA, NACA, COPB2, ANAPC7, C19orf12, APBA3, ZDHHC6, STRAP, PSMB3, RGS14, RNF146, ZNG1A, ANKRD36, RTN4, CARM1, U2AF1, NUCB2, RNF139, H2AZ2, MBP, SLC67A2, PLEKHA7, GPC6, FOXRED2, AKR1A1, UBL4A, SLC39A11, PTP4A2, SUFU, GAPVD1, SLC67A1, VTI1A, RTKN, SLC39A4, UBAP2L, TMEM54, PRKCZ, COQ6, CPAP, SAXO4, NDUFS4, ASTN2, MAPKAP1, RAF1, GPX4, ELOC, UBA3, AFG1L, FUBP3, NIBAN2, CBLC, CHMP3, SECISBP2, RETREG3, MYRIP, LDHB, CAPN2, PNKD, SPATA6L, DDX31, NCAM2, MED24, TPD52, ZNF521, RCHY1, RPRD1A, NPTN, SLC38A2, ZNF674, CDH11, TPM3, SLC3A2, METTL9, ANKRD11, AIP, CEBPZOS, NOSIP, TTC22, UBB, MRPL49, CRBN, NELFCD, ZNG1E, CCDC7, FHL1, TUBG1, SAT2, CTNND1, EIF2AK4, CHCHD4, HNRNPH1, PISD, CD68, LATS1, PMM2, CYLD, SSBP1, RNF149, RTL8A, HNRNPF, PDCD2L, GOLGA4, SRSF6, VSIG1, LRRC8A, CIB1, ARFGAP2, TCEA3, UBAC2, ACAD8, CIRBP, MMP28, TGIF1, ARPC2, STAT6, GALNT3, RSPO3, GID4, BRD8, MRPL14, PEX16, JKAMP, SCO1, PLXNA3, HSPH1, TJP1, UGT2A3, HNMT, ASXL1, NGLY1, ACP2, GPS1, CHURC1, FUS, CHEK2, IFI27L1, MTCH1, ENTPD1, EIF4G3, LMO4, DYNC1LI2, DCAF4, HOMER2, MTX2, TATDN3, SIRAL1, N4BP2L2, BLCAP, UCKL1, DAP3, TPST2, UBE2R2, SHISA5, PTTG1IP, H6PD, EWSR1, LARP7, P4HA2, EML4, TSPAN15, FHDC1, FGGY, ABCF3, THAP3, ZNF250, DEGS2, AFF1, NFIB, C1orf52, AMZ2, NFU1, SLC20A2, DTL, PRUNE1, CLDN7, STK39, YME1L1, FAM171A1, NTRK3, PRDX5, RBCK1, TMEM87A, SSBP3, SLC35F5, TMEM191B, MID2, CDK19, TRMT2B, ZDHHC14, ILF3, NUP85, SUSD3, EXOSC2, CFH, GRSF1, ZDHHC5, RPS9, UGP2, TMUB1, IPPK, SLC43A1, EFL1, IFT80, TMEM161B, THRB, EVL, CNPY3, UBE2W, CMC1, MAP7D1, PPHLN1, METTL13, IGBP1, NUDT16L1, RIOK2, UXS1, RNASET2, KHDRBS1, LAMP2, PPIE, PPM1H, LPP, MTOR, KDM2A, TMED3, CEP70, HNRNPA1, CWH43, OSBPL2, CYP2C18, SLC25A44, POR, HMGA1, SDCBP, NCAPH, AUP1, DNAJC4, MARK3, ZNF358, ZNF738, KLHDC3, GEM, KLK11, SEC13, TPRA1, TLCD1, FASTKD3, TROAP, BID, IKZF1, UROD, TCF12, YBX3, TBC1D2, TRIP4, LRPAP1, ST6GALNAC6, TUBD1, ATE1, GPHN, SEMA3B, ELP5, MSH2, FYN, MRPS9, TYSND1, IQCH, ZMYM4, CCDC57, ATF5, PIK3CB, C11orf24, HBP1, POLDIP3, GOSR1, DUSP16, CRK, ZNF254, BMI1, NOTCH1, PPP4R1, BARD1, VWA5A, HNF1B, ITGA6, ZNF22, SORBS2, CASP8, PLPP5, TBL1XR1, PMP22, UNC45A, ATRX, TMEM68, PIGT, CEP57, PSMA1, BIN3, NDUFA2, PDGFRA, SENP8, PIBF1, MAP2K6, GTF3C2, YWHAB, RNPS1, TMEM38B, FAM3C, LTA4H, DYRK1A, GEMIN7, TSPAN33, DUS1L, FKBP2, MINPP1, SLC26A6, TRAPPC3, SMG6, ABHD13, BRAT1, TMEM183A, DHX40, ZNF207, SLC33A2, ITGB1, RPF2, NAA38, RUNX1T1, MRPS35, ABR, ATG101, SMYD3, DLG3, TSPAN12, TSEN2, RANBP17, FCHSD2, INTS9, TMEM230, SEH1L, CSNK1E, MPPE1, VAMP8, RAP1A, PSMC4, ERP29, PLAAT3, STAG1, GSTT1, RTN3, GLCE, ENPP2, CRELD1, GOLPH3, MRPS25, SDF2, PTPRN2, CXXC1, MRPL22, SZT2, DGUOK, RUNX1, OGT, PSIP1, SPINDOC, RXRB, CORO1B, ABHD3, GLA, VSIG2, NINJ1, BRD9, C8orf34, RNF220, OS9, PREX1, HOPX, TRABD, TIMCC, PIP4K2C, LMCD1, ALG13, EEFSEC, ANKHD1, OTUD5, DIS3, AGAP1, NHERF4, PLD3, KLC4, CYP4F12, MOSPD3, CRB3, SLC40A1, RAB8B, MINDY3, PKIG, SMPD1, TRAF3, ARVCF, IFI27, FBXO11, CD1A, TNFAIP3, MITF, SNRPA1, CTDSP2, ARHGAP24, TAP2, SLC29A3, MDM2, DDR1, ZFYVE27, ERO1A, SNRNP35, RNF7, MAFK, ALKBH2, SHTN1, ENC1, RPE, TM4SF5, PRR15, XRRA1, EVPL, GTF2IRD1, AK2, ANAPC15, SUPT3H, ZNF75A, HAT1, SNW1, NEMP2, ACIN1, AP2B1, PHTF2, POLR3F, ZSCAN18, TADA1, PHF1, ZNF214, METTL3, EPHB2, TTC39A, CXCL8, ALS2CL, PLA2G10, TCEAL1, PFKP, G3BP1, NYNRIN, LRP6, DDX39A, LSM1, MST1R, PPP2R2A, MRPL58, RBM33, MLH1, FBXO9, LARP4B, RBM34, CLTC, MACROH2A1, DLL1, BLNK, CDKL3, PLTP, EMD, SLF2, PABPC1L, TAF6L, TPI1, CUL4B, HSPA1A, EXOSC8, SETD2, AKT1, PPFIBP2, TBL2, UBTF, PHF14, VPS29, MYB, INPP5D, PRMT1, CAPN1, HMGCS2, ARMCX3, GOLGB1, PPP6R3, BOLA3, TMLHE, SULT1A2, PAX8, CYC1, RNF135, MCOLN2, STAT5B, METTL5, ZMYND8, HIBCH, ECSIT, ZNF563, UTP18, SLBP, MTA1, TMEM147, APOL3, SERPINB6, PTPN18, ZC3H11A, FAIM, MALL, CAMTA1, UFM1, AXIN1, MSI2, NT5C3A, COLGALT1, MARK2, METTL26, CPOX, ARHGEF7, SP100, SACK1G, TMEM126B, WWP2, GJB1, CD151, FMO4, RAB40C, HEPACAM2, RIMOC1, STK17A, BCAT2, MRGBP, PRKAG2, GGNBP2, OXLD1, NEBL, TTC13, BCAS3, ULK4, PSMD1, PLA2G2A, TDRKH, RDH11, MED8, RPS21, PGLS, RAB4A, CRYZ, AGBL4, YWHAZ, P2RX4, MED15, AKAP9, NSUN2, EHBP1L1, PPP4R3A, SMDT1, SZRD1, MICAL2, PTCD2, AAAS, ADAM15, BEND5, GPBP1L1, BZW2, GUSB, PLPBP, GAPDH, PPP1R12C, CAPN5, NDUFA3, UBR2, DYNC2I2, TRAPPC1, TBC1D10B, FHOD1, OSBPL9, CA1, WFDC3, DIP2A, UBA5, NSMCE2, RSRC1, TSC22D1, HNRNPUL1, LETMD1, BTBD6, ZDHHC2, SMIM19, OLFM1, PTK2, SLIRP, ITGAE, PHACTR4, RPAIN, MRPL55, NAPG, JRKL, OXR1, SPP1, OLR1, EXT2, OCIAD2, PHYH, SRSF2, HRH1, MRPL9, PARP6, RPL22L1, IPO4, PSMA6, MRPL21, PARN, UGDH, RBM10, ATL3, TTC33, SARAF, DHX8, LAMTOR4, NOXA1, CD46, IDS, SPINT1, CCNH, SCEL, HNRNPM, ZBED5, TRMT11, RND3, PCID2, KLHL6, CAPNS1, BAG2, RPL31, NME3, PEX3, IMP4, SMIM26, FANCA, PPFIA1, CLEC16A, REPS1, HSPBP1, NSDHL, DBI, BCL2L11, FAM193A, CRCP, HEYL, TM2D1, CD44, RPA1, THRA, DDX19A, NDUFA11, JAK2, IRF8, APOC1, UPF3A, FGFR1, SDC1, ERN2, ACAP3, CKLF, MCU, OFD1, CDC26, ANAPC11, ARV1, PMS2, DDHD2, YEATS2, AAMP, LZTFL1, SDF4, MAP1S, LMF1, CCT7, TIAL1, RANBP1, ADD1, SLC52A2, PICALM, COPS3, EXD2, LTF, MRPL43, NUCB1, CCNK, NT5C3B, ZNF485, HNRNPL, MINDY1, PLEKHM2, NFIC, SMIM12, DENND1A, FAHD2A, TPD52L2, SCIN, PTP4A1, RUVBL1, PRRG2, CTSA, SERTAD3, BCL7B, RAMP1, PTMA, TMEM53, BCAP29, B3GNT8, LURAP1L, QPCT, INTS14, SPTLC1, NIT1, GSTO1, OSTF1, FETUB, PDLIM1, TRIM29, FAM114A2, RCOR3, TBXAS1, HBS1L, CSTPP1, SEPHS1, INPP4B, TRA2A, MADD, FERRY3, SEC62, FIP1L1, HNRNPR, UBE2L3, CNRIP1, PPARG, FOCAD, ARNT, KDM4B, KDM5C, SAP30L, TERF1, TSC22D4, IAH1, UROS, SPC24, ACSL1, SMAP2, HOXB6, CALM2, SMIM22, SS18, SLAMF1, RNF217, TMEM134, SMAD2, NR2F2, SNX29, SORBS3, CD274, MYO6, SCAMP2, NEK4, FAF1, ZNF800, PSMF1, EYA3, DNAJC2, HDGFL2, PPP6R2, LSS, DELE1, CARD19, RBM6, KRTCAP3, VAPA, ARL15, AHNAK, SSBP2, TMUB2, MUC4, ANK3, THYN1, CDH1, MTERF4, CDK10, TBC1D7, GRM8, BLZF1, PTBP1, AIF1, SRGN, ABHD17B, RPL32, USP53, COL16A1, PCMT1, ARHGAP26, FLYWCH1, TMEM139, MEAF6, RELA, KLK1, NSUN5, STRN4, USP33, LRRC40, SYF2, ZNF480, TMPO, COX15, SGK2, TBX10, ALDH2, VEZF1, BAG3, SRM, CTBP2, SHMT2, PHACTR1, NAPRT, STARD3, AP1AR, DIDO1, DACH1, ULK3, NDUFAF5, IL17RE, SIAH1, HEBP2, APOL1, MGA, NAXD, ZMYM3, OSBPL7, NPIPB4, TSHZ2, RPN2, DDX52, SFPQ, AOPEP, KARS1, TARBP1, IMMP2L, PRKAA1, TTC3, P3H2, TOM1L1, VASP, FRMD4B, WDR45B, PNRC2, FGFR2, NCOA4, CADPS, ELMOD2, TECR, TMEM138, RBM26, APP, AUH, BSCL2, CXCL10, PLA2G15, FBL, SNRPC, MXI1, ROGDI, SPNS1, TSLIG2, ABHD2, PDZD11, DENND3, CLTCL1, EPS8L3, SLC38A9, PHF10, ZNF655, TACSTD2, FKBP8, LRRC23, TNFSF10, NANS, CHAC2, RDH13, TBX18, RFC5, OARD1, TMED4, SBNO2, RBM47, CCNG2, MTIF3, COP1, TBCA, MTMR2, MAP3K20, CCL20, NMI, ZNF639, SMOC2, GPSM2, BIRC6, SPTAN1, RNF121, PPP1R13B, POLR2F, PON2, NDUFAB1, GATAD2A, TMEM50A, STX8, MAP4, EIF2B5, CCDC32, AHCY, PRAC2, CDC42SE1, ALG3, FOLR1, ITGB1BP1, ASCC1, NOX1, TMEM44, BICDL2, INO80C, DMAC2L, ACTA2, PTPRR, SMPDL3A, LYSMD2, CLPTM1L, ABI1, AGPAT3, AURKAIP1, HSD17B11, ZCCHC10, CEP104, RWDD2A, RNF216, PLEKHA2, SERPINE2, RAD51, PRPSAP2, MTMR12, DYM, AIFM1, FUBP1, CGGBP1, ISG20, HDAC5, DCTN5, CBLB, MGST1, ATP9B, FAS, ZDHHC1, PRKACB, PCM1, BRCA1, MCAT, BLTP1, ADPRS, RANBP3, NCBP3, ENGASE, MTMR14, EBAG9, TOE1, SGPL1, CLK3, MPC1, CCDC51, AVPI1, UBL7, IDH2, ZBTB38, COG6, VKORC1L1, ABTB1, UBXN1, MTFR2, YIF1B, TRERF1, ZC3H12D, INO80E, ZNF821, PDZD8, MET, IMPDH1, AFDN, CLTB, PRKCI, FBXO21, MRPL52, TACC3, TMED1, PUSL1, RAD23A, PPIL2, GRB2, SLC30A6, COMMD5, BZW1, SNAPIN, ANGEL2, TRAPPC4, DDX24, SREK1, SLC39A14, SLC35H1, SRSF5, PPP1CC, CCAR1, CDX2, SLC22A23, ZWILCH, MLLT10, GNAS, SYT7, FNBP1, FBXW7, ADRM1, BBLN, UBXN6, PYM1, SEC23A, THAP1, ACP1, C11orf86, HOOK2, CERS5, RBPMS, MRPS12, KAT8, BLM, GRTP1, WDR74, STK11, RTKN2, TRIQK, SERGEF, CAPN12, ACOT8, SLC35A1, BDP1, CA4, HTATIP2, RNF130, RPL13A, SLC25A1, UQCC1, PPP1R35, SRI, S100A9, ENTPD5, ARL6IP6, MRPL47, NADK, MATN2, DPP7, RTEL1, PGCKA1, MRPS11, PGAP2, LTBP3, PCNT, POMT1, GUK1, RBM3, ARL5A, BAG6, MZT2A, ICA1, LGALS4, CHD1L, PADI2, SCAMP3, APLP2, ABLIM1, ATP10D, RBM39, MCRS1, SLC35B3, MDFI, POLRMT, UBR3, FERMT2, TMEM37, GTF3C5, EXTL2, USP10, SH3D19, MECR, EIF2A, EMC2, KTN1, NAPA, DGCR2, MEN1, CRADD, SMN2, PSPH, NET1, PML, QPRT, RALGPS1, GPI, BAP1, MED30, STAMBPL1, YAP1, WDR20, SLC25A14, RTN4IP1, TMEM59, EIF3B, WDR13, FLNB, PRKCH, TNFRSF1B, CTNNBIP1, WLS, BTNL8, COMTD1, PDHB, CDC16, PRKRA, GLYR1, ZNF461, TMEM65, ACTL6A, GNG10, WWTR1, LARP1, AHDC1, ADK, DTNB, DHDDS, NT5C2, PSD3, USP13, PUF60, MAD1L1, NEDD4L, DHRS7B, ANKH, NFYC, AMT, TTC38, KRT10, RARS2, TUBB, LYPLA2, FOXP1, KCNN4, SAMD12, BUB3, SP5, ZC3H14, FOXO1, NARS2, CCNDBP1, CBX5, NSMCE1, PLSCR1, TMBIM1, ATP6V1C1, WDR41, LIMS2, PAN3, PAWR, SLC16A3, CEACAM1, LTAP1, PCDHGC3, PIAS2, BMP2K, SUPT16H, PRMT2, BTF3L4, RAD17, PRKAB1, SART1, POLD2, SLC25A11, GSDMD, FBP1, LAMP3, MRPL57, ALDH18A1, BUD23, HNRNPK, NSD2, INSC, MACF1, PES1, METTL6, FBXL12, RALB, NCOA7, B4GALT3, RNF43, DTNA, PSMC6, PAMR1, PUS1, WNK2, TEX264, ARHGAP45, SPIDR, CCNL2, VAPB, NUPR1, DHRS4, CREM, PKM, BECN1, CTPS1, PTGR3, RHOU, CTNNAL1, ZNF384, GPT2, DMAC1, PCK1, CRACR2B, ANAPC5, ASXL2, TBL1X, THSD7A, UBE2V1, BFSP2, RNASE6, RNASE1, MAN2B2, DHODH, CTNNB1, THRAP3, EIF2B2, PAAF1, RRBP1, DEPDC1B, CD48, VPS54, SAMD3, FLT3LG, SLC35D1, A1CF, STK38L, DPH3, TRNT1, APH1A, SH3RF2, TEAD1, BSG, RAB18, SHKBP1, GLRX2, TBC1D8, C1QTNF3, LTBP1, PPP2R2D, MIF4GD, CCND1, RPS3, EIF5A, SOCS2, VRK2, ARHGAP15, VPS53, MAPRE2, CCDC124, C1orf159, PTGR1, COL21A1, OSER1, GART, GOLM1, MCRIP2, WTAP, AKT3, DDX3X, AFTPH, SF3B1, AKAP1, DCTD, SCNM1, SBF1, TMEM51, HERPUD2, TGFBR2, UBQLN1, LRATD1, SFXN4, NCALD, OCEL1, HMGN1, NDUFS1, SAFB, THBS1, MTRF1, RCE1, PRKCSH, ATL2, ABHD16A, NOL8, RSRP1, RUBCNL, CIAO2B, OGFOD3, CLINT1, ST7L, NTM, IMMT, TMEM176A, ASPSCR1, YIPF5, SNX13, ADIPOR1, MGAT4B, CSF1, PLPP2, MED1, CRTC1, DAZAP1, ZNF280D, PAG1, ZC2HC1A, BBX, ABHD5, FAM219B, ACSS2, BRD1, ESS2, AIMP2, NUP88, THOC7, NUDT16, CAPRIN1, RPS19BP1, KIAA0232, TXNL1, RNF20, PSTPIP1, TINF2, MGST2, RSRC2, LYRM4, AP5M1, PBRM1, TMEM218, FUCA1, ASPH, NT5DC1, M6PR, RAB10, TTC7A, SMARCA4, HABP4, CTTN, PSMA3, DDC, AMOTL1, CHD3, TCF3, CLEC2D, NMD3, PRRC2A, PLCG1, SCYL1, SUGCT, PRMT9, RAPGEFL1, ADA, MYO1D, UGT8, SETD9, HYOU1, CHMP2B, LITAF, EIF3L, NR2C1, ST6GALNAC4, CTBP1, PXN, NDUFV2, FBLN5, STK24, MEA1, SLC35B2, GLIPR2, FAM135A, NDUFS2, SYNE1, STK38, CHTOP, POLE, GSS, SRBD1, EVA1C, RAB5C, EPB41L2, CENPX, STX5, ACTR3, UCP2, RPL34, ARL6IP4, DAXX, KLHL2, SRSF4, TOM1, S100A13, CNN2, TSPAN1, FOXJ3, LAMTOR3, DYRK4, SPATS2L, TMEM98, CDK14, APOBEC1, TTLL1, PVR, HMGN3, IL20RA, MAZ, NDUFB6, ARMC8, PIGL, PACRG, CAPZB, MRPS5, NUMA1, BIRC3, XPC, BCAS1, TOP3A, RWDD3, TRAK1, FKBP3, SUOX, PEA15, PPDPF, RNF145, KCNN3, CCT4, DYNLL1, FBXW5, ZMYND11, PPP2R3C, OAS1, ZBTB16, ATP5MG, GMPS, ANKRD46, LMBRD2, PCNP, LIMCH1, HADHB, SLX1B, APOL4, UBE2E1, MTMR11, MMP24OS, BHLHE40, PTPN2, PRELID2, VPS18, KMT2A, TFF2, TMEM9, RNASEH1, SERINC2, BANF1, RMDN1, ADAP2, AKAP8L, ZC3H13, SNX20, ETFA, GDE1, PRORP, CDKN2A, ZFYVE16, ATG10, NDEL1, LFNG, CHIC2, HLA-F, SHROOM1, MCM9, RNF8, RNF19B, CLASP2, WFS1, NDUFA10, RCAN1, PAK4, NAP1L1, USF2, FUT3, METTL17, B4GALNT2, TPM1, TMEM220, PPL, RABGEF1, CEP20, IVD, SNX15, MYL9, ZNF431, PLA2G6, AAGAB, NTAQ1, HIGD1A, LMNA, LUC7L3, PSMB5, ACTR6, STK32C, MAGOHB, SRSF8, SSBP4, RAB24, PGAP3, RRS1, DNPEP, BTBD9, HAPSTR1, ORMDL1, ATAD5, SH3TC1, HNRNPH3, CYBA, GSK3B, IGSF8, MRTFA, NABP2, ZNF692, GIPC1, SLC4A2, CANT1, MMP19, EIF6, TTC27, ARL1, CHID1, ATP5MF, HNRNPC, PLEKHG6, NR2C2, RPS27, CHGA, TASP1, PDE4D, TRIM14, AGRN, NCOR1, SUGP2, SMIM29, CPM, AKR7A3, EEF2KMT, GMCL1, NXF1, KIF9, DHPS, TIMM8B, GAR1, COX7A2, SPRING1, P2RY13, FAM89B, CPT1A, NIPA2, ZDHHC20, LLGL2, KLF6, PTPN11, MRPL34, MRTFB, ZRSR2, DCUN1D4, PROCR, RPS6KA3, MSLN, PAXX, SFXN1, CUL3, UBE2J2, REEP4, PPIL3, IKBKB, ZNF350, GMPR2, CALD1, EIF3I, PTPN13, STRBP, PSME3IP1, ZNG1B, SP3, ANKRD13A, GTF2F1, RPL10, RAD51C, ST3GAL1, RILP, HSD17B14, TRMU, AMD1, LGR5, MISP, SLC30A5, SNX3, URGCP, PLEKHH1, BOLA2-SMG1P6, ARSL, DNAJB6, AQP12B, TPP2, SEC24A, VPS52, GATD1, TSFM, TRIP12, COMMD1, ATR, ARHGAP6, STAT5A, PHACTR2, TACC1, HDHD2, CREBBP, INTS10, TMEM63A, ATRAID, MTF2, SOX6, ING4, MAP7, BET1L, IDH3B, FHL2, FN1, TM2D3, COL9A2, MYOF, STK35, RPS3A, SETD6, ABCB8, RTCA, DAZAP2, ATF4, AXIN2, FER, DUT, IGF2BP2, ATP6V1H, CTCF, ZNRF3, CEP76, TIMM17B, SLC20A1, WDR45, SLC61A1, GRAP2, RAB40B, KIT, KDM5D, UBR5, PTGES2, ABHD17A, TRIM31, GPR160, ZC3H8, NRBP1, B3GNT7, KCNK1, AHI1, MAN2A1, KIF13A, CFLAR, PTK2B, ARFGAP1, BIN1, IDI1, CARS1, CD99, ALG8, CNOT6, NGEF, DTX2, CALML4, ZXDC, TMEM33, TRAF7, SAP18, NUFIP2, ZNF266, ING3, NBL1, DIABLO, RERGL, OAT, AFG3L2, INTS7, SPIRE2, DCAF10, RFC2, TKT, SHC1, PDGFB, NHERF2, TMEM208, FBXO38, ZNF7, SLC50A1, RHOG, ARHGEF9, DGAT2, SKAP1, SRSF10, TATDN1, RBM18, AP1G2, ETNK1, ATP5ME, COMMD9, LTBP4, WDR1, SLC39A5, POLR2E, ENSA, TMEM80, PDHA1, QKI, MPDU1, CCDC12, NDUFV3, SLC2A8, PRAP1, DBNDD2, SLC25A26, TNRC18, BCL11A, RASSF4, FXYD3, LDLR, HES4, TNS4, ABHD14B, DOP1B, VMP1, ZFAND1, ATG5, ANKRD10, FHIT, CREBZF, HARBI1, TRABD2A, CEP164, TMEM94, DLGAP4, KMT2C, CDK8, DHRS11, SEC11C, TMEM182, ZFAND2B, AK1, PATJ, SEC16A, TGFBR3L, SREBF2, ECE1, NQO1, PKP4, RSPH1, KHDRBS3, PHC3, CERS2, TMEM216, SYK, HDGF, GRAMD2B, WDFY2, ANAPC13, HNRNPD, PID1, NUP210, TST, PDCD2, DNAJB4, CHD1, CD47, CCDC34, REV3L, MS4A1, PAFAH1B2, ADCK5, GTF2H3, MNAT1, STAG2, LNX1, EIF4E2, FRG1, ALOX5AP, MORC2, RAB6A, MSMB, ATP6V0B, RFWD3, DAG1, MKRN1, TRPM4, BLTP3B, COL6A2, TMEM62, FIBP, UBE2G2, PGGT1B, SLC44A5, SMURF1, NOB1, UPP1, ECHDC1, ESYT2, RMND5A, TGFBRAP1, TAF1D, ERG, SH3YL1, UGGT1, CYB5R3, RNF6, LPCAT3, NEK6, DNTTIP1, ZNF69, DNASE1, TXNDC11, BMAL1, N4BP1, ANGPTL4, ATP2A2, VAMP7, ABCA2, TRMT10B, MCTP1, STXBP6, WHR1, PDXK, LSM6, SGSM3, GALE, ATP5PF, SLC25A39, TJP2, DUSP22, NT5C, RPL9, SLC9D1, SELENOS, STAU2, ASB9, NMT1, N4BP3, MBIP, TMEM120A, ARHGAP10, MAPK10, SYNPO2, PCIF1, AHCYL2, DMTF1, BDH2, ZNF85, PHYKPL, IRF7, TMEM150A, NAA20, LST1, MIGA1, PCTP, NOL4, CBR4, FBLIM1, NCKAP5, CEACAM5, SLC16A9, CD63, TARS2, PTPRK, CEP170, ELAPOR1, MAP1LC3A, NDRG2, FZD6, VCF2, SMTN, RALYL, AP2S1, EPS15L1, PRDX3, CCND3, MIS18A, ARID1B, ARHGEF10L, BPTF, ARFRP1, MORF4L2, TDRD3, ERLIN1, IFT140, H2AJ, HOXB9, CD226, PPFIA2, POLI, FAR2, DNAJC7, SOD2, AKTIP, TMEM41B, TNFRSF10B, PET100, RINT1, FGFR3, CYRIB, BAIAP2L2, POLB, VPS45, XKR9, PARL, CTNNA2, HNRNPA3, COPS2, YBX2, STING1, ANKRD17, CLMN, DDAH2, DQX1, UBE3B, GMNN, DHX37, NHSL1, TSEN54, TLE1, STT3A, BOLA2B, CRYL1, FGR, DNAJC19, PTGS2, RBMS1, RELB, REV1, SLC35A3, PIAS1, LSR, NCOA2, PPP4C, SLC43A2, LYRM2, GSKIP, ABCG2, LYPLAL1, PITPNC1, OSBPL3, PIK3C2B, TMEM14B, DTNBP1, DNAJB1, FAM3D, PGM3, EZH2, MTSS1, GPBP1, RAB7A, INPP5K, POLR3H, NUS1, S100A16, PCCA, C14orf119, GDF15, ARHGAP25, ALDOA, TBC1D14, AFF3, RAP1GDS1, ZNF41, PRKCD, RGS13, PACSIN2, SERF2, ZMIZ2, EYA2, CAAP1, YPEL5, ZBP1, OGDH, PLEKHB2, FANCC, CCDC126, PCED1A, KAT5, NXPE2, CFAP410, CASP1, TANK, CAST, CNOT9, WRAP53, TXNIP, SNX5, TUSC3, DERL2, C11orf68, RAB5A, ABCC1, SULT1A1, SH3GLB1, HMGCS1, HHLA2, RALY, TXNRD1, C3orf38, PIN1, CHKA, MOB1A, ETV6, TMEM165, PRDM2, HMGB1, KLHL24, DNAAF11, POT1, DPYD, UAP1, VDAC1, ZFAND5, MYLK, EEF1D, TMEM131, NISCH, AIDA, RBM42, NECAP1, TACC2, KDM6A, GAA, POFUT1, NELL2, ARID2, FDPS, DYNLT2B, CIC, FBXL22, PNPLA2, TCEAL9, IFI27L2, PDE9A, CHD4, ZER1, AIG1, FBXW2, TNIP1, THOP1, GFOD2, IL15RA, ACADVL, SH2B1, TRIM16, CD36, KBTBD2, ETV1, TPRKB, FLOT1, PSMG4, NSD1, IDH3G, SPOCK2, KCTD13, MESD, KIAA1191, PTGES3L, TPGS2, PHLDB1, KYAT1, PDS5B, DBNL, PRSS16, QRICH1, YIPF2, ARPC5L, ERI3, KLHDC2, UPF2, COX20, GAK, MCM7, TSLIG1, MYO1A, BABAM1, OTUB1, SLC17A4, BCAR1, MAX, NDUFAF7
